Paper: PMC12534476
Source: Rummagene, which extracts columns of genes from supplementary tables. Genes are given as human symbols even where the study used another organism, and not in the table's order.

Column: 41467_2025_64296_MOESM1_ESM.pdf-16-Unnamed_0
Genes (10): IL2RA, IKZF2, ENTPD1, CTLA4, ICOS, FOXP3, TNFRSF9, IKZF4, LAG3, TIGIT
